Paper: PMC7667675
Source: Rummagene, which extracts columns of genes from supplementary tables. Genes are given as human symbols even where the study used another organism, and not in the table's order.

Column: thnov10p12189.nxml--Cytokines
Caption: cytokines and chemokines in ankle tissues via Bio-Plex multiplex immunoassays. As shown in Table **1**  The expression (pg/mg protein) of some inflammatory cytokines or chemokines in ankle tissues of wild type and ST2-/- mice treated with vehicle (Veh, PBS) or MSU, measured by Bio-Plex multiplex immunoassays. n=5 mice/groupIL-1αIL-1βIL-2IL-5IL-6IL-10IL-12IL-13CCL11G-CSFCXCL1CCL2CCL3CCL5
Genes (10): CCL11, CCL2, CCL3, CCL5, CXCL1, IL10, IL13, IL2, IL5, IL6
